Paper: PMC3445623 (part 2 of 2)
Gene lists read by software from the paper's tables and supplementary files (Rummagene). Names were converted to human gene symbols, whatever the organism studied; row order is not kept.

Column: pone.0044973.pdf-0-Gene_Name
Genes (27): ABCA1, ABCC1, ACP5, AGT, ATP1B1, ATP6V1C2, B3GAT1, BSPRY, CABCOCO1, CALCA, CBFA2T3, CDH13, CHRDL2, CPA6, CPNE5, CTSK, DCT, DUOX1, FAM167A, FRMD6, FRZB, FST, FXYD6, FZD10, GASK1B, GDPD5, NIBAN1

Column: pone.0044973.pdf-0-Gene_Name_1
Genes (45): GJA4, GNA14, GNG11, GNGT1, GPM6B, GPNMB, GPR4, GRM8, GRP, HES5, HEY1, HEYL, HS6ST2, HTR2C, ID2, IGF1, IGSF21, IRX3, ITGAV, KAZALD1, KCNB2, KCND2, KLHL2, LAMB1, LGALS3, LGI1, LIPI, LMO2, LPL, LRRC3B, LRRTM2, LTK, MAMDC2, MDK, MLANA, MOCOS, MSX1, MSX2, MTSS1, MYLK, NCALD, NCF2, NFE2L3, NTF3, PRUNE2

Column: pone.0044973.pdf-0-Gene_Name_2
Genes (42): EPCAM, NTRK3, P2RY6, PAQR9, PCDH8, PCOLCE2, PDLIM3, PRAP1, PRDM16, PRKCB, PTGS2, PTPRG, RAB3C, RAMP1, RBM20, RRAD, SEMA6D, SERPINF1, SLC23A2, SLC26A7, SLC35G1, SLC40A1, SLC6A15, SORCS3, SOSTDC1, SP5, SPARCL1, SPON1, TDRD9, TFEC, TGFBI, TLL1, TMEM132B, TMEM176A, TMEM178A, TNFRSF19, TRA, TRIM9, TYR, TYRP1, VEGFC, WFIKKN2

Column: pone.0044973.pdf-1-Unnamed_0
Genes (21): APP, AQP1, BMP7, CCN2, CRYAB, CTSA, CYP1B1, HSPB1, LTBP1, LTBP2, MGP, MYOC, NR3C1, OPTC, PALM2AKAP2, PAX6, RHO, SOD1, TF, TMCO1, TTR

Column: pone.0044973.s044.doc-0-LITERATURE
Caption: layer (NPE and PE) where the protein is or is not (preferentially) expressed (see **Table S2**)  Previously studied immune-localization of proteins in the ciliary body; A literature study. (DOC)  Click here for additional data file
Genes (61): ACTG1, AQP1, ATP1A1, ATP1A2, ATP1A3, ATP1B1, ATP1B2, ATP1B3, BEST2, CLU, COL4A1, COL4A2, COL4A3, COL4A4, COL4A5, COL4A6, CYGB, CYP1B1, GJB2, GJB3, GRK1, LAMA1, LAMB1, LAMB2, MITF, MMP1, MMP2, MMP3, MMP9, NES, NGB, NLN, OCLN, PAX6, PTGDS, RAX, RHO, RLBP1, SAG, SCG2, SCNN1A, SCNN1B, SERPINF1, SGK1, SIX3, SIX6, SLC12A1, SLC12A2, SLC2A1, SLC4A4, SLCO1A2, SLCO1C1, SLCO2B1, SLCO3A1, SLCO4A1, TF, TGFB2, TGFB3, TIMP1, TIMP4, TJP1

Column: pone.0044973.s045.doc-0-Gene
Caption: primary antibodies were purchased from Abcam (Cambridge, UK). The total list is presented in **Table S3**  (DOC) Overview of the proteins and their protocols for immunohistochemistry  Click here for additional data file
Genes (8): EDNRB, FGFR3, GRIN2C, NOTCH1, PELP1, ROBO1, SERPING1, TLR3

Column: pone.0044973.s050.xls-Sheet1-GeneName
Caption: absolute expression levels. The total list of genes of this sub-dataset is given in **Table S8**  10%H PE. (XLS)  Click here for additional data file
Genes (1866): A2M, AAMDC, AASDHPPT, ABAT, ABCA4, ABHD11, ABHD6, ABI3BP, ABR, ABRACL, ACAA1, ACAA2, ACADVL, ACAT1, ACKR3, ACO2, ACOT1, ACOT13, ACOX2, ACP1, ACP4, ACP5, ACSS1, ACTB, ACTR10, ACTR6, ACYP2, ADAR, ADD1, ADD3, ADGRA2, ADGRG2, ADGRV1, ADH5, ADI1, ADIPOR1, ADIRF, AEBP1, AFTPH, AGAP3, AGT, AHCY, AHNAK, AIP, AK2, AKAP11, AKAP9, AKIRIN2, AKR1A1, AKR1C1, AKR7A2, ALDH1A1, ALDH1A3, ALDH4A1, ALDH6A1, ALDH9A1, ALG5, ALG8, AMFR, AMOTL2, ANAPC11, ANAPC5, ANKHD1, ANKK1, ANKRD12, ANKRD35, ANKRD37, ANO6, ANP32E, ANTXR1, ANXA11, ANXA4, ANXA5, AOX1, AP3D1, AP3S2, APCDD1, APEX1, APLP2, APMAP, APOE, APOO, APP, AQP1, ARF1, ARF3, ARF4, ARFIP1, ARHGAP1, ARID5B, ARIH2, ARL16, ARL2BP, ARL3, ARL5A, ARL6IP1, ARL6IP4, ARL8B, ARMC10, ARMC2, ARPC1A, ARPC2, ARPP19, ASNSD1, ASPH, ASS1, ATAD1, ATF2, ATF4, ATOX1, ATP11C, ATP1A2, ATP1B1, ATP1B2, ATP1B3, ATP2A2, ATP2B4, ATP2C1, ATP5F1B, ATP5F1C, ATP5F1D, ATP5F1E, ATP5MC1, ATP5MC2, ATP5ME, ATP5MF, ATP5MG, ATP5MJ, ATP5MK, ATP5PB, ATP5PD, ATP5PO, ATP6AP1, ATP6AP2, ATP6V0B, ATP6V0C, ATP6V0D1, ATP6V0E1, ATP6V1C1, ATP6V1C2, ATP6V1D, ATP6V1H, ATRAID, AUH, AZI2, B2M, B4GALT1, BACE1, BACE2, BAD, BAG1, BASP1, BBS5, BBX, BCAM, BCL2L13, BCL6, BCLAF1, BECN1, BEST2, BEX2, BEX3, BEX4, BEX5, BHLHE22, BIN1, BLCAP, BLOC1S2, BLVRA, BLVRB, BMERB1, BMI1, BMP7, BNIP3, BNIP3L, BOLA2, BOLA2B, BOLA3, BORCS7, BRAT1, BRK1, BTBD1, BTBD6, BTF3, BTG1, BTG2, BTG3, BZW1, C11orf58, C14orf119, C1QTNF5, C1R, C1S, C1orf122, C1orf198, C1orf54, C3orf18, C4B, C5orf15, C6orf62, C6orf89, CA2, CACYBP, CADM1, CALCOCO2, CALD1, CALM1, CALM2, CALR, CALU, CAPN2, CAPRIN1, CAPS, CAPZA1, CARD19, CASP9, CAST, CAVIN1, CBS, CBX1, CBX3, CBX7, CCDC28A, CCDC47, CCDC6, CCL2, CCN1, CCN2, CCNB1IP1, CCNDBP1, CCNG1, CCNH, CCNI, CCT3, CCT4, CCT6A, CCT7, CCT8, CD4, CD63, CD81, CD99, CD99L2, CDC26, CDC42, CDC42EP4, CDC42SE2, CDH11, CDK6, CDKN1B, CDKN1C, CDO1, CDR2, CEBPB, CELF1, CEP104, CEP20, CERS2, CFAP298, CFAP36, CFAP68, CFAP97, CFI, CFL2, CGGBP1, CGNL1, CHCHD2, CHERP, CHI3L1, CHID1, CHKA, CHMP2A, CHMP4A, CHMP4B, CHMP5, CHN1, CHST11, CHST2, CHSY1, CIB1, CKAP4, CKB, CKLF, CKS1B, CLEC2D, CLIC1, CLIC6, CLIP1, CLPP, CLSTN1, CMC2, CNOT7, CNP, CNPY2, CNRIP1, COA3, COA4, COA6, COL1A2, COL4A5, COL6A1, COL8A2, COL9A1, COL9A2, COL9A3, COLEC12, COMMD6, COPB1, COPB2, COPRS, COPS3, COPS4, COPS5, COPS9, COTL1, COX11, COX14, COX16, COX17, COX20, COX4I1, COX5A, COX5B, COX6A1, COX6B1, COX6C, COX7A1, COX7A2L, COX7C, COXFA4, CPE, CPEB4, CPNE5, CPXM2, CRABP1, CREM, CRLS1, CRYAB, CRYBB2, CRYL1, CSDE1, CSNK1D, CSNK1E, CSNK2B, CSRP2, CSTB, CTBP1, CTBP2, CTDSP2, CTNNA1, CTNNAL1, CTNNB1, CTR9, CTSA, CTSF, CTSK, CTSL, CUTA, CWC15, CX3CL1, CXCR4, CXXC4, CXXC5, CYB561, CYB5R3, CYBRD1, CYFIP2, CYP1B1, CYP4V2, CYP51A1, CYSTM1, DAD1, DAP3, DARS1, DAZAP2, DBI, DCAKD, DCBLD2, DCT, DCTN2, DCTN3, DCTN6, DDB1, DDIT4, DDR1, DDT, DDX1, DDX17, DDX3X, DDX5, DDX50, DECR1, DEFB1, DENND1A, DEXI, DGCR2, DGKD, DGUOK, DHRS7, DHX15, DIO3, DKK3, DLD, DMAC1, DMKN, DNAJA1, DNAJB2, DNAJB6, DNAJB9, DNAJC10, DNAJC15, DNAJC19, DNAJC8, DPM1, DPP7, DPP8, DPY19L1, DPYSL2, DRAP1, DRC11, DROSHA, DSP, DUSP23, DUSP3, DUT, DVL1, DYM, DYNC1I2, DYNC1LI2, DYNLL1, DYNLT3, DYRK1A, E2F6, EAPP, EBNA1BP2, EBP, ECHDC2, ECHDC3, ECI1, ECI2, ECRG4, EDF1, EEF1A1, EEF1B2, EEF1D, EEF1G, EEIG1, EFEMP1, EFNA1, EFNA5, EFS, EGR1, EID1, EIF1, EIF1AX, EIF1AY, EIF2AK1, EIF2B1, EIF3A, EIF3C, EIF3D, EIF3E, EIF3F, EIF3H, EIF3K, EIF3L, EIF3M, EIF4A1, EIF4A3, EIF4E, EIF4EBP2, EIF4G2, EIF5, ELAC2, ELOC, ELP2, ELP4, EMC2, EMC3, EMC4, EMC6, EMC7, EMC8, EML4, EMP1, EMP2, ENO2, ENOSF1, ENPP2, ENPP4, ENPP5, ENTREP3, ENY2, EPCAM, EPDR1, EPM2AIP1, ERGIC1, ERLIN2, ERP29, ESRRA, ESYT2, ETFB, ETNPPL, EXOC3L2, EXOSC7, EXT2, F5, FADS1, FAF2, FAM107A, FAM110C, FAM120A, FAM120AOS, FAM174A, FAM20B, FANCC, FASTK, FAU, FAXDC2, FBL, FBLN1, FBP2, FBRS, FBXL15, FBXO2, FBXO21, FBXO33, FBXO7, FBXO9, FCGRT, FDFT1, FEZ2, FGF13, FGF3, FGFBP2, FGFR1, FGFR2, FKBP10, FKBP3, FKBP9, FMC1, FNDC3A, FNTA, FOCAD, FOLR1, FOS, FOXN3, FOXP1, FRG1, FRZB, FSTL1, FTH1, FTL, FUCA1, FUCA2, FUT6, FXR1, FZD4, G3BP2, GAA, GABARAP, GABARAPL2, GADD45B, GADD45GIP1, GALM, GALNT1, GALNT3, GALNT7, GANAB, GAPDH, GARRE1, GATD1, GATD3, GBE1, GCSH, GDI2, GGT6, GHITM, GHRHR, GID8, GINM1, GJA1, GLB1, GLG1, GLOD4, GLRX5, GLT8D2, GMPR2, GNA13, GNAQ, GNAS, GNAZ, GNB1, GNG11, GNG5, GNGT1, GOLGA4, GOLGA7, GOLPH3, GORASP2, GOT2, GPBP1, GPC4, GPC6, GPER1, GPI, GPM6B, GPNMB, GPR107, GPRC5C, GPX4, GRB2, GRM5, GRN, GRP, GRSF1, GSK3A, GSTM3, GSTO1, GSTP1, GTF2A2, GTF2I, GTF2IRD1, GTF3C6, GTPBP1, GUK1, GULP1, GUSB, H2AJ, H2AX, H2AZ1, H2AZ2, H3-3A, H3-3B, H3-4, H3-7, H3C3, H4C13, H4C2, HACD3, HADH, HADHB, HBB, HBD, HCN2, HDDC2, HDHD2, HEBP1, HECTD1, HERPUD1, HES1, HEXB, HEY1, HFE, HGS, HIF1A, HIGD1A, HIKESHI, HINT1, HK2, HLA-A, HLA-B, HLA-C, HLA-DPA1, HLA-DRA, HLA-E, HLA-F, HMGB1, HMGB2, HMGN1, HMGN2, HMGN3, HMOX1, HNRNPA1, HNRNPA3, HNRNPC, HNRNPD, HNRNPDL, HNRNPF, HNRNPH1, HNRNPH2, HNRNPH3, HNRNPK, HNRNPL, HNRNPM, HNRNPU, HNRNPUL1, HNRNPUL2, HOMER3, HOXA3, HP1BP3, HPF1, HSD17B10, HSD17B12, HSP90AA1, HSP90AB1, HSP90B1, HSPA13, HSPA1A, HSPA5, HSPA8, HSPB1, HSPD1, HSPH1, HTATSF1, HTR2A, HTRA1, HYPK, IAH1, IARS1, IARS2, IBTK, ID2, ID3, IDH1, IDI1, IER2, IFI27L2, IFI30, IFITM1, IFITM3, IFNGR1, IFT22, IFT25, IFT43, IGBP1, IGF1R, IGF2, IGF2R, IGFBP5, IGFBP6, IGFBP7, IGSF21, IK, IL11RA, IL13RA1, ILDR1, ILRUN, IMMT, IMP3, IRF2BP2, ISCA2, ISCU, ISLR, ISOC2, ISYNA1, ITFG1, ITGA6, ITGAM, ITGAV, ITIH5, ITM2A, ITM2B, ITM2C, ITPK1, ITPR1, IVNS1ABP, JADE1, JAGN1, JCAD, JDP2, JKAMP, JUN, JUND, KANK1, KAT2B, KCMF1, KCNJ13, KCTD6, KDELR1, KDSR, KEAP1, KGD4, KHDRBS1, KHSRP, KIAA1191, KIDINS220, KIF21A, KLC1, KLC3, KLF6, KLF9, KLHDC2, KLHL24, KLHL9, KMT2C, KPNA4, KPNB1, KRAS, KRT10, KRT18, KRT8, KXD1, LAGE3, LAMB1, LAMB2, LAMC1, LAMP1, LAMP2, LAMTOR1, LAMTOR5, LAPTM4B, LARP1, LARP6, LBH, LDHA, LDHB, LEPROT, LETMD1, LGALS3, LGALSL, LGI1, LHFPL2, LHX2, LMBRD1, LMNA, LNPEP, LPGAT1, LPL, LRBA, LRP8, LRRC3B, LRRC42, LRRC8A, LRRN1, LSM14A, LSM3, LSM4, LSM5, LSM7, LSM8, LTA4H, LTAP1, LTBP2, LUC7L2, LYRM2, MAB21L1, MACF1, MACROH2A1, MAEA, MAGED1, MAGEF1, MAL, MALSU1, MAML1, MAN1C1, MANF, MAP2K3, MAP2K4, MAP3K20, MAP7D1, MAPK1IP1L, MAPK4, MARCHF6, MARCKS, MARVELD1, MARVELD2, MAT2A, MAT2B, MAX, MBD2, MBNL2, MBP, MBTPS1, MCCC1, MCL1, MCRIP2, MCTS1, MDH2, MDK, MDP1, MEAF6, MEIS1, MEIS2, MET, METAP2, METTL5, METTL9, MFF, MFN2, MFSD1, MGARP, MGLL, MGP, MICOS10, MICU2, MIEN1, MIF, MIMS2, MKNK2, MLEC, MLF2, MLPH, MMADHC, MMUT, MOB3B, MORF4L1, MORF4L2, MPC1, MPC2, MPLKIP, MPP1, MPZL1, MRFAP1, MRFAP1L1, MRPL14, MRPL15, MRPL18, MRPL19, MRPL20, MRPL22, MRPL23, MRPL27, MRPL3, MRPL32, MRPL33, MRPL34, MRPL41, MRPL43, MRPL46, MRPL47, MRPL51, MRPL54, MRPL55, MRPL57, MRPL58, MRPS15, MRPS18B, MRPS18C, MRPS21, MRPS24, MRPS25, MRPS28, MRPS33, MRPS6, MRPS9, MSN, MSRB2, MT-CO1, MT-CYB, MT-ND1, MT-ND2, MT-ND3, MT1A, MT1B, MT1F, MT1G, MT1H, MT1X, MT2A, MT3, MTA1, MTCH1, MTHFD1, MTHFS, MTIF3, MTMR14, MTREX, MTURN, MVP, MXI1, MXRA8, MYL6, MYL6B, MYLK, MYO10, MYO1C, MYO6, MYOC, MYOF, MZT2B, NAA38, NACA, NAE1, NAGLU, NAP1L1, NARS1, NAXE, NBEA, NBPF10, NCBP2, NCEH1, NCOR2, NCSTN, NDFIP1, NDN, NDUFA1, NDUFA11, NDUFA12, NDUFA13, NDUFA2, NDUFA5, NDUFA6, NDUFA7, NDUFA8, NDUFAF2, NDUFAF4, NDUFB1, NDUFB10, NDUFB11, NDUFB2, NDUFB3, NDUFB4, NDUFB7, NDUFB8, NDUFB9, NDUFC1, NDUFC2, NDUFS1, NDUFS3, NDUFS4, NDUFS7, NDUFV1, NDUFV2, NDUFV3, NECTIN1, NECTIN3, NEDD8, NEK9, NELFE, NELL2, NEMF, NEU1, NFAT5, NFE2L1, NFE2L2, NFIA, NFIB, NFIL3, NFKBIA, NFU1, NHERF1, NIBAN1, NIBAN2, NINJ1, NIPAL2, NIPAL3, NIT2, NLRP1, NME2, NOL3, NONO, NOS1, NOTCH2, NPC2, NPEPPS, NPM1, NPRL3, NR2F1, NR3C1, NR4A1, NREP, NRIP1, NRXN3, NSMCE1, NSMCE3, NTAN1, NTF3, NUCB2, NUCKS1, NUCLEOLIN, NUDCD2, NUDT14, NUDT4, NUPR1, OAZ1, OAZ2, OCRL, ODC1, OGA, OGFR, OPTC, OR51E2, ORAI1, OSBPL1A, OSBPL9, OSTC, OVCA2, P3H2, P4HB, P4HTM, PA2G4, PABPC1, PABPN1, PAFAH1B1, PAG1, PAGR1, PAIP1, PALLD, PALM2AKAP2, PAM, PAPLN, PARP1, PARVA, PAX6, PBX1, PBXIP1, PCBP1, PCBP4, PCDH7, PCDHGA8, PCGF5, PCNA, PCOLCE2, PCP4, PCYOX1, PDCD5, PDE11A, PDE1A, PDE4B, PDGFRB, PDIA3, PDLIM3, PDLIM5, PDZD11, PDZD7, PDZK1, PDZRN3, PEA15, PEBP1, PEBP4, PELP1, PEPD, PEX19, PFDN2, PGAM1, PGAP4, PGK1, PGM1, PGRMC2, PHC2, PHF2, PHIP, PHPT1, PHYHIPL, PIAS1, PIERCE2, PIGK, PIGP, PIGT, PIGY, PIM1, PIM3, PIP4P2, PIP5K1A, PITPNA, PJA2, PKN2, PLAAT3, PLAAT4, PLD3, PLEKHA3, PLOD2, PLOD3, PLPBP, PLPP1, PLPP3, PLSCR3, PLSCR4, PLXNB2, PM20D2, PMEL, PMEPA1, PMPCB, PMVK, PNMA1, PNRC1, POLD4, POLE4, POLR2F, POLR2G, POLR2I, POLR2J, POLR2J2, POLR2K, POLR2L, POMGNT2, PON2, POP7, PPA1, PPA2, PPARGC1A, PPHLN1, PPIA, PPIAL4A, PPIB, PPIL3, PPP1CC, PPP1R12B, PPP1R16A, PPP1R1B, PPP1R7, PPP2CA, PPP2R5A, PPP2R5E, PPP3CB, PPT1, PRDX5, PRELP, PREPL, PRICKLE4, PRKAR1A, PRNP, PRPF8, PSAP, PSIP1, PSMA1, PSMA2, PSMA3, PSMA4, PSMA6, PSMA7, PSMB1, PSMB4, PSMB5, PSMB6, PSMB7, PSMC1, PSMC6, PSMD3, PSMD4, PSMD7, PSMD8, PSME1, PSME2, PTAR1, PTCH1, PTGDS, PTMA, PTN, PTOV1, PTP4A2, PTPMT1, PTPN13, PTPRF, PTPRK, PTTG1IP, PUF60, PUM1, PURB, PXN, PYCR2, QDPR, QSOX1, R3HDM2, RAB11A, RAB14, RAB18, RAB35, RAB3GAP2, RAB3IP, RAB5A, RABAC1, RABGGTB, RABL2A, RAC1, RACK1, RAD21, RAI1, RAN, RANBP3, RANBP9, RAPGEF2, RARRES2, RARS1, RASD1, RAX, RAX2, RB1, RBBP7, RBM3, RBM5, RBM8A, RBMS1, RBMX, RBPJ, RCAN1, RCAN2, RCOR2, RDH10, RDH11, REEP5, REPIN1, RFLNA, RGN, RGS2, RHEB, RHO, RHOA, RHOC, RHOH, RHOQ, RHOU, RIC8A, RIDA, RIN2, RNASE1, RNF10, RNF103, RNF11, RNF114, RNF115, RNF13, RNF139, RNF141, RNF150, RNF220, RNF5, RNF7, RNH1, ROMO1, ROR1, RPA2, RPA3, RPL10, RPL10A, RPL11, RPL12, RPL13, RPL13A, RPL14, RPL15, RPL17, RPL18, RPL18A, RPL21, RPL22, RPL22L1, RPL23, RPL23A, RPL24, RPL26, RPL26L1, RPL27A, RPL28, RPL29, RPL3, RPL30, RPL31, RPL32, RPL34, RPL35, RPL36, RPL36A, RPL36AL, RPL37, RPL37A, RPL38, RPL39, RPL4, RPL41, RPL5, RPL6, RPL7, RPL7A, RPL8, RPL9, RPLP0, RPLP1, RPN1, RPRD2, RPRML, RPS10, RPS11, RPS12, RPS13, RPS14, RPS15, RPS15A, RPS16, RPS17, RPS18, RPS19, RPS19BP1, RPS2, RPS20, RPS21, RPS23, RPS24, RPS25, RPS26, RPS27, RPS27A, RPS27L, RPS29, RPS3, RPS3A, RPS5, RPS7, RPS8, RRAGA, RRAGC, RSL24D1, RTCB, RTF2, RTL8A, RTN3, RTN4, RTRAF, RWDD3, S100A13, S100A4, S100A6, S100B, S100PBP, SALL2, SAP30, SAPCD1, SAR1A, SARNP, SASH1, SAT1, SAV1, SBDS, SCARB1, SCCPDH, SCD5, SCG5, SCN4B, SCP2, SCRN1, SCYL1, SDC2, SDC4, SDCBP, SDF2, SDF2L1, SDF4, SDHA, SDHB, SDS, SEC11A, SEC11C, SEC22C, SEC31A, SEC61B, SELENBP1, SELENOH, SELENOK, SELENOM, SELENOP, SELENOW, SEMA3B, SEMA3C, SEMA4C, SERBP1, SERGEF, SERP1, SERPINA3, SERPINF1, SERPING1, SET, SF1, SF3B6, SFRP1, SGK1, SH3BGRL2, SH3BGRL3, SH3BP5, SHC1, SHISA4, SHISA5, SHPK, SIDT2, SIX6, SKIC3, SKP1, SLBP, SLC13A3, SLC13A4, SLC15A4, SLC16A2, SLC16A9, SLC19A2, SLC20A1, SLC20A2, SLC23A2, SLC25A23, SLC25A28, SLC25A3, SLC25A33, SLC25A36, SLC25A5, SLC25A6, SLC27A1, SLC2A1, SLC34A2, SLC35E4, SLC35F2, SLC35G1, SLC38A1, SLC38A2, SLC39A12, SLC39A14, SLC39A8, SLC3A2, SLC41A3, SLC49A4, SLC66A2, SLC6A13, SLC71A1, SLC71A2, SLC7A8, SLC9D1, SLCO3A1, SLIRP, SLITRK2, SLTM, SLU7, SMAD2, SMAD3, SMARCA4, SMARCC2, SMCO4, SMDT1, SMIM3, SMN1, SMNDC1, SMPD4, SNN, SNRNP70, SNRPB2, SNRPD1, SNRPD2, SNRPE, SNRPF, SNRPN, SNTA1, SNURF, SNW1, SNX12, SNX5, SNX6, SOD1, SOSTDC1, SP100, SP3, SPACA9, SPARC, SPARCL1, SPATS2L, SPCS1, SPCS2, SPG21, SPINT2, SPOCK1, SPON1, SPOP, SPP1, SPTSSA, SQOR, SQSTM1, SREBF1, SRP14, SRP72, SRP9, SRPRA, SRRM1, SRRM2, SRRT, SRSF1, SRSF3, SRSF4, SRSF5, SRSF7, SRSF8, SRSF9, SSB, SSBP4, SSR4, SSU72, ST13, STAG2, STARD3NL, STARD7, STAT6, STAU1, STK24, STMN1, STOM, STRAP, STRIP2, STT3A, STUB1, STXBP3, SUB1, SUCLG1, SUGT1, SULT1A2, SULT1A4, SUMO2, SUN1, SUPT4H1, SURF4, SUZ12, SYNE1, SYNGR2, SYPL1, SYVN1, TAB2, TADA3, TAF6, TAF7, TAF9, TALDO1, TANC1, TAP1, TAPBP, TARDBP, TARS1, TBC1D1, TBC1D14, TBC1D9B, TBCA, TBCB, TBCD, TBX2, TCEAL2, TCEAL3, TCEAL4, TCEAL5, TCEAL9, TCP1, TCTN3, TDP2, TECR, TERF1, TERF2IP, TF, TGFBI, THEM5, THOC7, THRA, THSD4, THY1, TIMM13, TIMM17A, TIMM23, TIMM8B, TIMM9, TIMP2, TIMP3, TIPARP, TKT, TLE5, TM2D1, TM2D3, TM7SF2, TM9SF2, TMA7, TMBIM4, TMBIM6, TMC8, TMCO1, TMED10, TMED5, TMED8, TMEM106C, TMEM109, TMEM11, TMEM123, TMEM126B, TMEM14C, TMEM175, TMEM176A, TMEM184B, TMEM184C, TMEM185A, TMEM205, TMEM208, TMEM230, TMEM25, TMEM256, TMEM258, TMEM263, TMEM38A, TMEM50A, TMEM59, TMEM70, TMEM98, TMSB10, TMSB4X, TMX1, TMX4, TNFAIP1, TNFRSF11B, TNFRSF14, TNS3, TOMM20, TOMM7, TOP2B, TOR3A, TPBG, TPCN1, TPD52L1, TPGS2, TPI1, TPM1, TPM2, TPM3, TPR, TPSG1, TPT1, TRAM1, TRAPPC5, TRDN, TRIM2, TRIP6, TRIR, TRMT112, TRMT5, TRPM1, TRPM3, TSFM, TSHZ1, TSKU, TSN, TSPAN1, TSPAN3, TSPAN4, TSPAN5, TSPYL1, TSPYL4, TTC3, TTR, TUBA1A, TUBA1B, TUBA1C, TUBB, TUBB2A, TUBB4B, TUFM, TUG1, TVP23B, TXN, TXNDC15, TXNDC5, TXNL1, TXNL4A, TYR, U2AF1, UBA52, UBALD2, UBB, UBC, UBE2D3, UBE2I, UBE2K, UBE2L3, UBE2N, UBE2V1, UBE2Z, UBE4A, UBE4B, UBL3, UBL5, UBQLN2, UCHL1, UFC1, UFD1, UHMK1, ULK1, UPF1, UPF3A, UQCR10, UQCRC1, UQCRC2, UQCRFS1, UQCRH, UQCRQ, UROD, USO1, USP11, USP39, USP4, USP48, UTP3, UTRN, UXT, VAPA, VASN, VCF1, VCL, VDAC2, VEGFB, VEZF1, VGLL4, VIM, VKORC1, VPS28, VPS29, VPS35, VTI1B, VWA1, VWCE, WAC, WASF2, WASHC2C, WASHC3, WDR1, WDR45B, WDR83OS, WFIKKN2, WIPI2, WLS, WNT2B, WSB1, WSB2, WTAP, XRCC6, XYLT2, YBX1, YBX3, YIF1A, YIPF1, YME1L1, YPEL5, YTHDF1, YTHDF2, YWHAB, YWHAQ, YWHAZ, YY1, ZBTB38, ZC3H11A, ZC3H6, ZC3HAV1L, ZCCHC14, ZFAND5, ZFAND6, ZFP36, ZFP36L1, ZFP36L2, ZFYVE21, ZFYVE27, ZIC1, ZKSCAN1, ZMAT2, ZMIZ1, ZMPSTE24, ZNF106, ZNF117, ZNF148, ZNF207, ZNF219, ZNF24, ZNF254, ZNF331, ZNF395, ZNF429, ZNF430, ZNF493, ZNF503, ZNF525, ZNF66, ZNF664, ZNF675, ZNF680, ZNF681, ZNF714, ZNF85, ZNHIT1, ZNHIT3, ZRANB2, ZSCAN18, ZYG11B
